Paper: PMC7962650
Source: Rummagene, which extracts columns of genes from supplementary tables. Genes are given as human symbols even where the study used another organism, and not in the table's order.

Column: jcm-10-01122.nxml--MMP
Caption: The role of individual metalloproteinases in modulating the progression of IBD is summarized in **Table 1**  The role of matrix metalloproteases in inflammatory bowel diseasesMMP-1MMP-8MMP-13MMP-2MMP-9MMP-3MMP-10MMP-7MMP-12
Genes (8): MMP10 MMP12 MMP13 MMP2 MMP3 MMP7 MMP8 MMP9
